Gene lists read by software from the paper's tables and supplementary files (Rummagene). Names were converted to human gene symbols, whatever the organism studied; row order is not kept.

Genes (15): KCNK1, KCNK10, KCNK12, KCNK13, KCNK15, KCNK16, KCNK17, KCNK18, KCNK2, KCNK3, KCNK4, KCNK5, KCNK6, KCNK7, KCNK9
Column: ogs-20064.nxml--Unnamed_2
Caption: outlines the details of calcium-activated (KCa) and inward-rectifying (Kir) KATP potassium channel families and **Table 2**  Summary of voltage gated (Kv) and the 2-pore domain (K2P) potassium channel families, activators and inhibitorsHGCNKCNK1KCNK2KCNK3KCNK4KCNK5KCNK6KCNK7KCNK9KCNK10KCNK12KCNK13KCNK15KCNK16KCNK17KCNK18

Paper: PMC7494774
